Paper: PMC12350760
Gene lists read by software from the paper's tables and supplementary files (Rummagene). Names were converted to human gene symbols, whatever the organism studied; row order is not kept.

Column: 41598_2025_12682_MOESM2_ESM.xlsx-iPSCs-Gene; 41598_2025_12682_MOESM2_ESM.xlsx-iRGCs-Gene; 41598_2025_12682_MOESM2_ESM.xlsx-iCNs-Gene; 41598_2025_12682_MOESM2_ESM.xlsx-iIAs-Gene; 41598_2025_12682_MOESM2_ESM.xlsx-iMAs-Gene
Genes (26): B4GALT6 NEU1 ASAH2 NEU3 UGT8 B4GALNT1 SMPD1 ST8SIA3 GBA1 PSAP ST6GALNAC5 GALC GM2A HEXB NEU4 ST3GAL5 GBA2 ST8SIA5 B4GALT5 ARSA GLB1 B3GALT4 B3GNT5 ST3GAL2 ST8SIA1 GLA
